Gene lists read by software from the paper's tables and supplementary files (Rummagene). Names were converted to human gene symbols, whatever the organism studied; row order is not kept.

Genes (57): ABTB3, AIRE, ANKRD13B, AP1G2, ARHGAP26, ARHGAP4, ARPC1B, ASAP2, ATG12, ATG16L2, BAG1, BAZ1A, BCL6B, BRSK2, BTBD19, CCNF, CDC20, CDCA3, CHFR, CORO1A, CORO2B, CORO6, CORO7, DCAF11, DCAF4L2, DNAJC6, DPF1, DTX1, DTX2, EML5, EPN3, FBXL6, FBXO6, FCHSD1, GNB3, HECW2, ISG15, KCTD13, KLHL13, KLHL17, KLHL33, KLHL35, LAPTM5, LLGL2, LNX1, LONRF2, MYO1F, NCF4, NEB, NEBL, NEDD4L, NEURL1B, NOD2, NTNG2, OASL, PCGF1, PCGF3
Column: Data_Sheet_1.docx-0-Gene
Caption: URGs, we first identified 114 prognostic URGs by univariate Cox proportional hazards regression analysis (**Supplementary Table 1**)  Click here for additional data file

Genes (57): MNMIP1, PDZRN3, PDZRN4, PELI2, PML, PPARA, PSTPIP1, RAB40AL, RASD2, RBCK1, RNF113B, RNF149, RNF151, RNF152, RNF166, RNF175, RNF222, RNF43, SACS, SEC31B, SH3GL1, SH3GL3, SPSB1, STAC3, TAF1D, TBL1Y, THOC6, TNIP1, TNIP3, TNK2, TOM1L2, TRAF2, TRIM15, TRIM2, TRIM36, TRIM46, TRIM54, TRIM55, TRIM59, TRIM72, UBE2C, UBL4B, UBXN11, UCHL1, UHRF1, USP2, USP53, VAV1, VAV3, WDR27, WDR38, WDR49, WDR62, WDR72, WDR90, WSB1, ZBTB8B
Column: Data_Sheet_1.docx-0-Gene_1
Caption: URGs, we first identified 114 prognostic URGs by univariate Cox proportional hazards regression analysis (**Supplementary Table 1**)  Click here for additional data file

Genes (30): BATF, CEBPB, CENPA, CIITA, E2F1, E2F7, ELF5, ETS1, EZH2, FLI1, FOXM1, FOXP3, GRHL2, HIF1A, IRF1, IRF4, LMNB1, MEF2B, MYBL2, NCAPG, PBX1, PML, POU5F1, RUNX1, SALL4, SPIB, SREBF2, STAT4, TFAP2C, VDR
Column: Data_Sheet_1.docx-1-Transcription_factors
Caption: URGs, we first identified 114 prognostic URGs by univariate Cox proportional hazards regression analysis (**Supplementary Table 1**)  Click here for additional data file

Genes (6): CDCA3, CHFR, CORO6, RNF175, VAV3, WDR72
Column: Data_Sheet_1.docx-1-Ubiquitin_genes
Caption: URGs, we first identified 114 prognostic URGs by univariate Cox proportional hazards regression analysis (**Supplementary Table 1**)  Click here for additional data file

Genes (5): CDCA3, CHFR, TRIM72, VAV3, WDR72
Column: Data_Sheet_1.docx-2-Unnamed_0
Caption: URGs, we first identified 114 prognostic URGs by univariate Cox proportional hazards regression analysis (**Supplementary Table 1**)  Click here for additional data file

Genes (7): CDCA3, CHFR, CORO6, RNF175, TRIM72, VAV3, WDR72
Column: fcell-09-684643.nxml--Gene
Caption: RNF175, TRIM72, VAV3, and WDR72 were significantly correlated with grade, stage, and T stage (**Table 2**)  The relationship between prognostic related ubiquitin genes and clinicopathologic parametersNCDCA3CHFRCORO6RNF175TRIM72VAV3WDR72

Paper: PMC8258262
